Paper: PMC7015469
Gene lists read by software from the paper's tables and supplementary files (Rummagene). Names were converted to human gene symbols, whatever the organism studied; row order is not kept.

Column: main.nxml--Gene
Caption: noticed for IFN-γ (AUC = 0.97) and IL17 (AUC = 0.91) (Fig. 3 and **Table 5**)  Diagnostic and prognostic values of measured parameters in predicting MS patients and MS patients in relapseApoA1relapse vs. remissionLncRNA APOA1-ASIFNGLncRNA IFNG-AS1IL17LncRNA RMRPSPHK1SPHK2S1PR1S1PR5
Genes (5): GAPDH, S1PR1, S1PR5, SPHK1, SPHK2

Column: main.nxml--Biomarker
Genes (6): IFNG, IL17A, S1PR1, S1PR5, SPHK1, SPHK2
